Paper: PMC9030060
Gene lists read by software from the paper's tables and supplementary files (Rummagene). Names were converted to human gene symbols, whatever the organism studied; row order is not kept.

Column: ijms-23-04146.nxml--Gene
Caption: system (Bio-rad, Berkeley, CA, USA) using SYBRGreen Kit (Takara). Primer sequences are given in **Table 2**  Primer Sequences of Ferroptosis-Specific Primers Used in Real-Time PCRsFTH1ACSL4PTGS2GPX4NOX1β-actin
Genes (5): ACSL4, FTH1, GPX4, NOX1, PTGS2
